Paper: PMC10140907
Gene lists read by software from the paper's tables and supplementary files (Rummagene). Names were converted to human gene symbols, whatever the organism studied; row order is not kept.

Column: medicina-59-00666.nxml--Target
Caption: were speculated to be the core targets of AR for the treatment of GU (**Table 3**)  The potential hub proteins ranked as top 10AKT1PTGS2IL1BCASP3CASP8CYP2C19NFKB1MDM2BCL2L1ESR1
Genes (5): CASP3 AKT1 PTGS2 CASP8 IL1B

Column: medicina-59-00666.nxml--Gene_Name
Caption: were speculated to be the core targets of AR for the treatment of GU (**Table 3**)  The potential hub proteins ranked as top 10AKT1PTGS2IL1BCASP3CASP8CYP2C19NFKB1MDM2BCL2L1ESR1
Genes (10): CYP2C19 PTGS2 AKT1 ESR1 BCL2L1 NFKB1 IL1B MDM2 CASP3 CASP8
